Paper: PMC7471098
Source: Rummagene, which extracts columns of genes from supplementary tables. Genes are given as human symbols even where the study used another organism, and not in the table's order.

Column: 41388_2020_1399_MOESM3_ESM.xlsx-Sheet1-Unnamed_1
Caption: system (Bio-Rad, Berkeley, CA, USA). qPCR was performed with the primers indicated in the **Supplementary Table**  Supplementary Table
Genes (14): ATF3, ATF5, AURKA, BAX, BBC3, DDIT3, GAPDH, HSPA5, MDM2, PIERCE1, PPP1R15A, TCEAL1, TNFRSF10B, TRIB3
